Source: Rummagene, which extracts columns of genes from supplementary tables. Genes are given as human symbols even where the study used another organism, and not in the table's order.

Genes (2345): A1BG, A2M, AAK1, AAMDC, AARS1, AARSD1, AASDHPPT, ABAT, ABCB1, ABCB6, ABCC4, ABCD4, ABCE1, ABCF1, ABCF3, ABHD14B, ABHD17C, ABI1, ABI2, ABR, ABRACL, ACAA2, ACACA, ACADM, ACADVL, ACAP2, ACAT1, ACAT2, ACE, ACLY, ACO1, ACO2, ACOT1, ACP1, ACP2, ACSF2, ACSL1, ACSL4, ACSS2, ACSS3, ACTB, ACTBL2, ACTG1, ACTN1, ACTN4, ACTR1A, ACTR1B, ACTR2, ACTR3, ACY1, ADAM10, ADAM9, ADAP1, ADCY5, ADD1, ADD3, ADGRG1, ADH1C, ADH5, ADI1, ADIRF, ADK, ADPRS, ADRM1, ADSL, ADSS2, AFDN, AFM, AGAP4, AGL, AGPS, AGRN, AGT, AHCY, AHCYL1, AHNAK, AHNAK2, AHSA1, AHSG, AIDA, AIF1L, AIFM1, AIMP1, AIMP2, AIP, AK1, AK2, AK4, AKAP11, AKAP12, AKAP13, AKAP7, AKAP9, AKR1A1, AKR1B1, AKR1C3, AKR7A2, AKR7A3, AKT1, ALAD, ALB, ALCAM, ALDH16A1, ALDH1A1, ALDH1L1, ALDH2, ALDH3A2, ALDH3B1, ALDH4A1, ALDH5A1, ALDH6A1, ALDH7A1, ALDH9A1, ALDOA, ALDOC, ALMS1, ALPL, AMBP, AMPD2, ANK1, ANK2, ANK3, ANKFY1, ANKMY2, ANKS1A, ANO6, ANO8, ANPEP, ANTXR1, ANXA1, ANXA11, ANXA2, ANXA3, ANXA4, ANXA5, ANXA6, ANXA7, AP1B1, AP1G1, AP1M1, AP2A1, AP2A2, AP2B1, AP2M1, AP3B1, AP3D1, AP3M1, APCS, APEH, APLP2, APOA1, APOA2, APOA4, APOB, APOC1, APOC3, APOD, APOE, APOH, APOL2, APP, APPL1, APPL2, APRT, AQP1, ARAP1, ARCN1, ARF3, ARF4, ARF5, ARF6, ARFGAP1, ARFGAP2, ARFGEF2, ARHGAP1, ARHGAP12, ARHGAP18, ARHGAP35, ARHGAP4, ARHGDIA, ARHGDIB, ARHGEF1, ARHGEF10L, ARHGEF18, ARHGEF37, ARL15, ARL2, ARL3, ARL5A, ARL6, ARL8A, ARL8B, ARMC9, ARPC1A, ARPC1B, ARPC2, ARPC3, ARPC4, ARPC5L, ARPIN, ARRB1, ARRDC1, ARSA, ARSB, ARSF, ASAH1, ASL, ASMTL, ASNS, ASPA, ASPH, ASRGL1, ASS1, ASTN2, ATG3, ATIC, ATM, ATOX1, ATP11B, ATP13A3, ATP1A1, ATP1A2, ATP1A3, ATP1B1, ATP2A2, ATP2B1, ATP2B4, ATP5F1A, ATP5F1B, ATP5F1C, ATP5MG, ATP5PD, ATP6AP1, ATP6AP2, ATP6V0A1, ATP6V0C, ATP6V0D1, ATP6V1A, ATP6V1B2, ATP6V1C1, ATP6V1D, ATP6V1E1, ATP6V1F, ATP6V1G1, ATP6V1H, ATP7A, ATP9A, ATRN, ATXN10, ATXN2L, AXL, AZGP1, B2M, B3GALT6, B4GALT1, B4GAT1, BAG5, BAIAP2, BAIAP2L1, BANF1, BASP1, BAX, BAZ1B, BBOX1, BBS1, BBS2, BCAM, BCAP31, BCAS1, BCHE, BCLAF1, BCR, BDH2, BGN, BID, BIN1, BIRC6, BKGD, BLMH, BLOC1S3, BLTP3A, BLVRA, BLVRB, BOLA2, BPGM, BPNT1, BPTF, BRI3, BRIX1, BRK1, BROX, BSG, BST1, BST2, BTD, BTN2A1, BYSL, BZW1, BZW2, C1QB, C2, C3, C4B, C4BPA, C5, C7, C8B, C9, CA1, CA2, CA3, CA4, CAB39, CAB39L, CACNA1E, CACNA2D1, CACNA2D2, CACYBP, CAD, CADM1, CADM4, CALB1, CALD1, CALM3, CALR, CALU, CAMK2B, CAMK2D, CAMP, CAND1, CANX, CAP1, CAPG, CAPN1, CAPN2, CAPN5, CAPN7, CAPNS1, CAPS, CAPZA1, CAPZA2, CAPZB, CARHSP1, CARMIL1, CARS1, CARS2, CAST, CAT, CBR1, CC2D1A, CC2D1B, CCDC124, CCDC22, CCDC47, CCDC6, CCDC88A, CCDC93, CCM2, CCNB1, CCNY, CCS, CCT2, CCT3, CCT4, CCT5, CCT6A, CCT7, CCT8, CCZ1, CD14, CD151, CD177, CD276, CD2AP, CD44, CD46, CD47, CD55, CD58, CD59, CD5L, CD63, CD74, CD81, CD82, CD9, CD99, CD99L2, CDC37, CDC42, CDC42BPA, CDC42BPB, CDC50A, CDH11, CDH13, CDH8, CDK12, CDK18, CDK2, CDK5, CDK5RAP2, CDV3, CEACAM1, CEACAM6, CEBPZ, CEMIP2, CENPU, CES1, CETP, CFAP20, CFB, CFD, CFH, CFI, CFL1, CFL2, CHD4, CHD7, CHDH, CHGB, CHL1, CHMP1A, CHMP1B, CHMP2A, CHMP2B, CHMP3, CHMP4A, CHMP4B, CHMP5, CHMP6, CHORDC1, CHP1, CIAPIN1, CIB1, CKAP4, CKAP5, CKB, CKS1B, CLCN3, CLCN7, CLDN10, CLDN11, CLDND1, CLEC3B, CLIC1, CLIC4, CLIP1, CLMN, CLN3, CLSPN, CLSTN1, CLTC, CLU, CLUH, CLYBL, CMBL, CMPK1, CMTM4, CMTM7, CNBP, CNDP2, CNN3, CNNM3, CNOT1, CNOT12, CNP, CNTFR, CNTN1, COA7, COASY, COL12A1, COL18A1, COL1A1, COL1A2, COL3A1, COL4A1, COL4A2, COL5A1, COL6A1, COL6A3, COMMD3, COMT, COPA, COPB1, COPB2, COPS4, CORO1A, CORO1B, CORO1C, CORO7, COTL1, COX4I1, COX5A, COX5B, CP, CPB2, CPD, CPE, CPM, CPN2, CPNE1, CPNE2, CPNE3, CPNE5, CPNE8, CPPED1, CPVL, CR1, CRABP2, CRB2, CRIP1, CRIP2, CRK, CRKL, CRMP1, CRYAB, CRYL1, CRYM, CRYZ, CRYZL1, CS, CSDE1, CSE1L, CSK, CSNK1A1, CSNK1G1, CSNK1G2, CSNK1G3, CSNK2A1, CSPG4, CSRP1, CSRP2, CST3, CSTB, CTDSP1, CTNNA1, CTNNB1, CTNND1, CTPS2, CTSA, CTSB, CTSC, CTSD, CTSG, CTSH, CTSZ, CTTN, CUL1, CUL2, CUL3, CUL4A, CUL4B, CUL5, CXADR, CYB5A, CYB5R2, CYB5R3, CYBRD1, CYCS, CYFIP1, CYFIP2, CYLD, CYRIB, CYTH1, CZIB, DAB2, DAG1, DARS1, DBI, DBNL, DBT, DCD, DCPH1, DCPS, DCTN1, DCTN2, DCTN4, DCXR, DDAH1, DDAH2, DDB1, DDI2, DDR1, DDT, DDX1, DDX17, DDX3X, DDX5, DDX54, DDX6, DEFA3, DEK, DENR, DERPC, DHRS4, DHX15, DHX30, DHX8, DHX9, DIAPH1, DIP2A, DIP2B, DIP2C, DLAT, DLD, DLG2, DLST, DMXL1, DMXL2, DNAJA1, DNAJA2, DNAJB1, DNAJB2, DNAJB6, DNAJC11, DNAJC13, DNAJC5, DNAJC7, DNASE1L1, DNASE2, DNM1L, DNM2, DNM3, DNMT1, DNPEP, DNPH1, DOCK1, DOCK10, DOCK7, DOCK8, DOCK9, DPEP1, DPP3, DPP4, DPP6, DPP7, DPP9, DPYSL2, DPYSL3, DPYSL5, DRG1, DRG2, DSP, DST, DSTN, DTX3L, DUSP23, DUSP3, DYNC1H1, DYNC1I2, DYNC1LI2, DYNC2H1, DYNLRB1, ECHDC1, ECHS1, ECM1, EDF1, EDIL3, EEA1, EEF1A1, EEF1G, EEF2, EEFSEC, EFEMP1, EFHD1, EFHD2, EFL1, EFNB1, EFR3A, EGFR, EGLN1, EHD1, EHD3, EHD4, EHMT1, EIF2S1, EIF2S2, EIF2S3, EIF3A, EIF3C, EIF3I, EIF3J, EIF3L, EIF4A1, EIF4A2, EIF4A3, EIF4B, EIF4G1, EIF4G2, EIF4H, EIF5, EIF5A, EIF5B, EIF6, ELANE, ELOB, ELOC, EML1, EML2, ENAH, ENDOD1, ENG, ENO1, ENO2, ENOPH1, ENOSF1, ENPEP, ENPP6, ENTPD2, ENTPD3, EPB41, EPB41L1, EPB41L2, EPB41L3, EPCAM, EPHX1, EPN1, EPN2, EPRS1, EPS15, EPS15L1, EPS8, EPS8L2, ERAL1, ERBIN, ERC1, ERH, ERP44, ESD, ESYT2, ETF1, ETFB, EXOC1, EXOC2, EXOC3, EXOC4, EXOC5, EXOC6B, EXOC7, EXOC8, EZR, F11, F11R, F2, F3, FABP3, FABP5, FAH, FAHD2A, FAM114A2, FAM120C, FAM20B, FAM234A, FAM3C, FARP1, FARSB, FASN, FAT1, FBL, FBLN1, FBN1, FBP1, FBXL20, FBXO2, FCGBP, FCGR1A, FCGR3A, FCGRT, FCN3, FERMT2, FGA, FGB, FGG, FH, FHL1, FIS1, FKBP1A, FKBP3, FKBP4, FLII, FLNA, FLNB, FLNC, FLOT1, FLOT2, FMNL2, FN1, FN3K, FN3KRP, FOLH1, FREM2, FRY, FSCN1, FTH1, FTL, FUCA2, FYN, G6PD, GAA, GABARAPL2, GABBR1, GALC, GALE, GALK1, GALM, GALNS, GALNT7, GANAB, GAPDH, GAPVD1, GARS1, GART, GAS6, GATD1, GATM, GBA1, GBE1, GC, GCA, GCC2, GCFC2, GCLC, GCN1, GDA, GDI1, GDI2, GET3, GFAP, GFPT1, GFUS, GGACT, GGCT, GGH, GGT1, GIPC1, GJA1, GK, GLA, GLB1, GLG1, GLIPR2, GLMP, GLO1, GLOD4, GLRX, GLRX3, GLTP, GLUD1, GLUL, GM2A, GMDS, GMFB, GMPPA, GMPPB, GMPR2, GNA11, GNA13, GNAI1, GNAI2, GNAI3, GNAO1, GNAQ, GNAS, GNAZ, GNB1, GNB2, GNB4, GNG10, GNG12, GNG2, GNG5, GNG7, GNL1, GNL2, GNPDA1, GNS, GOLGA7, GOLGB1, GOT1, GOT2, GPAT4, GPATCH8, GPC1, GPD1, GPD1L, GPD2, GPHN, GPI, GPM6A, GPR180, GPRC5B, GPS1, GPT, GPX1, GPX3, GPX4, GRB2, GRHPR, GRK6, GRN, GSDMD, GSK3A, GSK3B, GSN, GSPT1, GSR, GSS, GSTK1, GSTM2, GSTM3, GSTO1, GSTP1, GSTT1, GTF2F1, GUSB, H1-0, H1-5, H2BC10, H3-7, H4C1, HAAO, HADH, HADHA, HADHB, HAGH, HARS1, HBA1, HBB, HBD, HCFC1, HDAC6, HDDC2, HDGFL2, HDHD2, HDLBP, HEBP1, HEBP2, HECTD4, HERC1, HERC2, HERC4, HEXA, HEXB, HFE, HGS, HGSNAT, HIBCH, HINT1, HINT3, HIP1R, HK1, HK3, HLA-A, HLA-B, HLA-C, HLA-DMA, HLA-DMB, HLA-DRA, HLA-F, HMOX1, HNMT, HNRNPA1, HNRNPA2B1, HNRNPC, HNRNPK, HNRNPM, HNRNPU, HOMER1, HP, HP1BP3, HPCAL1, HPRT1, HPX, HRAS, HRG, HRNR, HS1BP3, HSCB, HSD17B4, HSDL2, HSP90AA1, HSP90AB1, HSP90B1, HSPA12A, HSPA1B, HSPA2, HSPA4, HSPA5, HSPA8, HSPA9, HSPB1, HSPBP1, HSPD1, HSPG2, HSPH1, HTATIP2, HTATSF1, HTRA1, HTT, HUWE1, HYCC1, HYOU1, IARS1, ICAM1, ICOSLG, IDE, IDH1, IDH2, IDI1, IFITM3, IFT140, IFT172, IFT27, IFT74, IGF2R, IGFALS, IGFBP2, IGFBP7, IGLL1, IGSF8, IL18, IL1RAP, ILK, IMMT, IMPA1, INF2, INPP5A, INTS10, IPO11, IPO5, IPO7, IQGAP1, IQGAP2, IQSEC1, IQSEC2, ISCU, ISLR, ISOC1, IST1, ISYNA1, ITCH, ITFG1, ITGA1, ITGA2, ITGA3, ITGA6, ITGA7, ITGAV, ITGB1, ITGB2, ITGB3, ITGB4, ITGB5, ITGB8, ITIH1, ITIH2, ITIH4, ITM2B, ITPA, ITPR2, ITSN1, ITSN2, IVD, JAK1, JAM3, JCHAIN, JUP, KALRN, KBTBD11, KCTD12, KCTD3, KIAA1217, KIAA1549, KIF11, KIF13B, KIF21A, KIF26B, KIF2A, KIF3A, KIF3B, KIF5A, KIF5B, KIFAP3, KIRREL1, KLC1, KLC4, KLKB1, KNG1, KPNB1, KRAS, KRIT1, KRT1, KRT10, KRT14, KRT16, KRT18, KRT19, KRT2, KRT5, KRT6A, KRT8, KRT9, KTN1, L1CAM, LACTB2, LAIR1, LAMA5, LAMC1, LAMP1, LAMP2, LAMTOR1, LAMTOR2, LAMTOR3, LAMTOR4, LAMTOR5, LANCL1, LANCL2, LAP3, LARP1, LARP4B, LARS1, LASP1, LBP, LCN2, LCP1, LDHA, LDHB, LEMD2, LETM1, LGALS1, LGALS3, LGALS3BP, LGALS8, LGALS9, LHPP, LIMA1, LIMS1, LIN7C, LIPA, LMAN1, LMAN2, LMBRD1, LMBRD2, LMNA, LMNB2, LNPEP, LPA, LRBA, LRG1, LRP1, LRP1B, LRP2, LRPPRC, LRRC47, LRRC57, LRRC59, LRRK2, LRSAM1, LSM14A, LSR, LTA4H, LTF, LXN, LYN, LYNX1, LYPLA1, LYPLA2, LYZ, LZTFL1, M6PR, MACF1, MACROH2A1, MACROH2A2, MAGED2, MAL2, MAN1A1, MAN1C1, MAN2A1, MAN2A2, MAN2B1, MAN2B2, MAN2C1, MANBA, MAOA, MAOB, MAP1A, MAP1B, MAP2, MAP2K1, MAP2K2, MAP4, MAP4K3, MAP4K4, MAPK1, MAPK14, MAPK3, MAPK7, MAPRE1, MAPT, MARCKS, MARCKSL1, MARS1, MASP2, MAT2A, MAT2B, MATR3, MBLAC2, MBP, MCM2, MCM3, MCTS1, MDH1, MDH2, MEAK7, MEGF8, MELTF, METAP2, METTL13, MFGE8, MFN2, MFSD1, MFSD8, MGAM, MGAT1, MGAT5, MGLL, MGRN1, MGST1, MIA2, MICAL3, MICALL1, MICOS10, MICU1, MICU2, MIEN1, MIF, MINDY1, MINK1, MINPP1, MLEC, MLF2, MME, MOB1B, MON2, MOSPD2, MOXD1, MPDZ, MPHOSPH10, MPI, MPO, MPP1, MPST, MRAS, MRI1, MSH2, MSN, MSRA, MT-CO2, MTAP, MTARC2, MTCL2, MTHFD1, MTHFD1L, MTM1, MTOR, MTURN, MVB12A, MVB12B, MVK, MVP, MXRA5, MXRA8, MYADM, MYCBP2, MYH10, MYH14, MYH7B, MYH9, MYL12A, MYL6, MYLK, MYO18A, MYO19, MYO1B, MYO1C, MYO1D, MYO1E, MYO5A, MYO5B, MYO6, MYO9B, MYOF, NAA40, NAAA, NACA, NAGA, NAGK, NAGLU, NAMPT, NANS, NAP1L4, NAPA, NAPG, NAPRT, NARS1, NAXD, NAXE, NBAS, NCALD, NCAM1, NCK1, NCK2, NCKAP1, NCSTN, NDFIP1, NDRG1, NDRG2, NDUFA10, NDUFA8, NDUFB10, NDUFS1, NDUFS3, NEBL, NECAP2, NECTIN2, NEDD4, NEDD4L, NEFH, NEFL, NEFM, NEK7, NEK9, NEMF, NEO1, NES, NEU1, NF2, NFASC, NFKB1, NHERF1, NHERF2, NHS, NIBAN1, NIBAN2, NID1, NISCH, NIT1, NIT2, NME1, NME2, NME3, NNT, NONO, NOTCH2, NPC1, NPC2, NPEPL1, NPEPPS, NPM1, NPNT, NPTN, NQO1, NQO2, NR2C2AP, NRAS, NRCAM, NRP2, NSF, NSFL1C, NSRP1, NT5C, NT5DC1, NT5E, NUBP1, NUCB1, NUCLEOLIN, NUDC, NUDCD2, NUDT4, NUDT5, NUDT9, NUMA1, NUP153, NUP93, NUTF2, NXF1, OAS2, OCRL, OGDH, OGT, OLA1, OLFM4, OPLAH, ORM1, ORM2, OSBP, OSBPL1A, OSBPL9, OSTF1, OTUB1, OTUD7B, OXSR1, P2RX4, P4HB, PA2G4, PABPC1, PACS1, PACSIN2, PACSIN3, PADI2, PAFAH1B1, PAFAH1B2, PAFAH1B3, PAG1, PAICS, PAK2, PAK4, PALM, PALM3, PALS1, PAM, PARK7, PARP1, PARVA, PAXX, PBDC1, PBLD, PC, PCBP1, PCBP2, PCCA, PCCB, PCDH1, PCDH9, PCDHGC3, PCK2, PCLO, PCMT1, PCNT, PCOLCE, PCP4, PCYOX1, PCYT2, PDCD6, PDCD6IP, PDE12, PDE8A, PDE8B, PDGFRB, PDIA3, PDIA4, PDLIM5, PDPK1, PDXDC1, PDXK, PDXP, PDZD2, PEA15, PEBP1, PEF1, PEPD, PEX11B, PFAS, PFDN1, PFDN5, PFDN6, PFKFB2, PFKL, PFKM, PFKP, PFN1, PFN2, PGAM1, PGD, PGK1, PGLS, PGLYRP1, PGLYRP2, PGM1, PGM2, PGM2L1, PGM3, PGP, PHACTR4, PHB1, PHB2, PHGDH, PHIP, PHLDA3, PHPT1, PHYHD1, PI4K2A, PI4KA, PICALM, PIGR, PIK3C2A, PIN1, PIP4K2C, PIP4P1, PITHD1, PITPNA, PITPNB, PKD2, PKLR, PKM, PKN1, PKN2, PKP4, PLA2G15, PLAA, PLBD2, PLCB1, PLCB3, PLCD1, PLCG2, PLCL1, PLD3, PLEC, PLEKHA1, PLEKHF2, PLG, PLIN2, PLIN3, PLLP, PLOD1, PLOD3, PLPBP, PLPP1, PLPP3, PLS1, PLS3, PLSCR1, PLSCR3, PLSCR4, PLXDC2, PLXNB2, PMM2, PMP2, PMVK, PNKD, PNP, PNPLA8, PNPO, PODXL, POGLUT1, POLR2A, POLR2H, POTEF, POTEJ, PPA1, PPA2, PPCS, PPIA, PPIB, PPIC, PPIL1, PPIL3, PPL, PPM1A, PPM1H, PPME1, PPP1CA, PPP1CB, PPP1CC, PPP1R12A, PPP1R16A, PPP1R21, PPP1R7, PPP2R1A, PPP2R2A, PPP2R5E, PPP3CA, PPP5C, PPT1, PRCP, PRDX1, PRDX2, PRDX5, PRDX6, PREP, PRKAA1, PRKACA, PRKAG1, PRKAR1A, PRKAR2A, PRKCA, PRKCD, PRKCE, PRKCG, PRKCI, PRKDC, PRMT5, PRNP, PROCR, PROM1, PROS1, PROZ, PRPF38B, PRPF8, PRPS1, PRPSAP1, PRPSAP2, PRRC2C, PRSS1, PRSS23, PRXL2B, PSAP, PSAT1, PSD4, PSEN1, PSMA1, PSMA2, PSMA3, PSMA4, PSMA5, PSMA6, PSMA7, PSMB1, PSMB2, PSMB3, PSMB5, PSMB6, PSMB7, PSMC1, PSMC2, PSMC3, PSMC4, PSMC5, PSMC6, PSMD1, PSMD10, PSMD11, PSMD12, PSMD13, PSMD14, PSMD2, PSMD3, PSMD5, PSMD6, PSMD7, PSMD9, PSME1, PSME2, PSMF1, PTER, PTGDS, PTGFRN, PTGR1, PTGR2, PTMA, PTP4A2, PTPA, PTPN11, PTPN13, PTPN23, PTPN6, PTPRA, PTPRD, PTPRG, PTPRJ, PTPRO, PTPRS, PTRHD1, PTTG1IP, PVALB, PVR, PYCR3, PYGB, PYGL, QARS1, QDPR, QNG1, QPCT, QPRT, QSOX1, RAB10, RAB11B, RAB11FIP5, RAB12, RAB13, RAB14, RAB18, RAB1A, RAB1B, RAB21, RAB22A, RAB23, RAB27A, RAB27B, RAB28, RAB29, RAB2A, RAB32, RAB34, RAB35, RAB3D, RAB3GAP1, RAB43, RAB5A, RAB5B, RAB5C, RAB6A, RAB7A, RAB8A, RAB8B, RAB9A, RABGAP1, RABGEF1, RABGGTA, RAC1, RAC2, RACK1, RAD23B, RAD50, RALA, RALB, RALBP1, RALGAPA2, RALGAPB, RALY, RAN, RANBP1, RANBP2, RAP1A, RAP1B, RAP1GAP, RAP1GDS1, RAP2B, RARS1, RASAL1, RBBP9, RBCK1, RBM27, RBP4, RBSN, RCN1, RDX, RELA, RENBP, REPS1, REPS2, REXO1, RFC1, RFTN1, RHEB, RHOA, RHOB, RHOC, RHOG, RHPN2, RIC8A, RIDA, RIGI, RIPK1, RIPOR1, RMDN3, RNASE2, RNASET2, RNF13, RNF213, RNF214, RNH1, RNPEP, RO60, ROCK1, ROCK2, RP2, RPL10, RPL11, RPL12, RPL13, RPL13A, RPL15, RPL18, RPL18A, RPL19, RPL22, RPL24, RPL26, RPL27, RPL28, RPL29, RPL3, RPL30, RPL32, RPL34, RPL36A, RPL4, RPL5, RPL6, RPL7, RPL7A, RPL9, RPLP0, RPLP2, RPN1, RPN2, RPS10, RPS11, RPS13, RPS14, RPS15A, RPS16, RPS18, RPS19, RPS2, RPS20, RPS23, RPS25, RPS27A, RPS3, RPS3A, RPS4X, RPS5, RPS6, RPS6KA1, RPS6KA3, RPS7, RPS8, RPS9, RPSA, RRAGA, RRAS, RRAS2, RRBP1, RSPRY1, RSRC2, RSU1, RTCA, RTCB, RTF1, RTKN, RTN1, RTN4, RTN4RL2, RUFY1, RUVBL1, RUVBL2, RYR2, S100A10, S100A11, S100A13, S100A16, S100A4, S100A6, S100A8, S100A9, S100P, SACS, SAFB, SAFB2, SALL2, SAMM50, SARS1, SASS6, SBDS, SBF2, SCAMP1, SCAMP2, SCAMP3, SCAMP4, SCARB2, SCCPDH, SCFD1, SCIN, SCPEP1, SCRN1, SCRN2, SDC4, SDCBP, SDF4, SDHA, SDHB, SDSL, SEC14L2, SEC23B, SEC24B, SEC24C, SEC24D, SEC31A, SELENBP1, SELENOF, SEMA5A, SEPTIN11, SEPTIN2, SEPTIN7, SEPTIN8, SEPTIN9, SERBP1, SERINC1, SERINC3, SERPINA1, SERPINA3, SERPINA4, SERPINA5, SERPINA6, SERPINA7, SERPINB1, SERPINB6, SERPINC1, SERPIND1, SERPINE1, SERPINF1, SERPINF2, SERPING1, SERPINI1, SETD1A, SF3B1, SF3B2, SF3B3, SFPQ, SGSH, SGTA, SH3BGRL, SH3BGRL2, SH3BGRL3, SH3BP4, SH3GL2, SH3GLB1, SH3GLB2, SH3KBP1, SH3PXD2A, SHANK2, SHBG, SHISA4, SHMT1, SHPK, SHTN1, SIAE, SIDT2, SIRPA, SIRT5, SKIC2, SKIC3, SKP1, SLC12A2, SLC12A9, SLC15A2, SLC15A4, SLC16A2, SLC16A7, SLC17A5, SLC18B1, SLC1A2, SLC1A5, SLC25A3, SLC25A5, SLC25A6, SLC29A1, SLC2A1, SLC2A13, SLC2A5, SLC2A8, SLC30A1, SLC35F6, SLC38A7, SLC39A1, SLC3A2, SLC44A1, SLC44A2, SLC46A1, SLC49A4, SLC4A1, SLC4A4, SLC6A6, SLC7A8, SLC9A1, SLCO4C1, SLK, SMAD2, SMAD5, SMARCC2, SMC1A, SMC3, SMCHD1, SMG1, SMIM1, SMPD1, SMS, SMYD5, SNAP23, SNAP25, SNAP29, SNCA, SNCG, SND1, SNF8, SNRPB, SNRPD1, SNRPD2, SNRPD3, SNX1, SNX12, SNX17, SNX18, SNX2, SNX27, SNX3, SNX33, SNX4, SNX5, SNX6, SNX9, SOD1, SOD2, SOD3, SON, SORD, SORL1, SORT1, SPAG1, SPAG9, SPARCL1, SPART, SPAST, SPCS2, SPECC1, SPINT2, SPNS1, SPP1, SPR, SPTA1, SPTAN1, SPTB, SPTBN1, SPTBN2, SQSTM1, SRC, SREK1, SRGAP2, SRGAP3, SRI, SRRM1, SRRM2, SRRT, SSB, SSH3, ST13, STAG2, STAM, STAM2, STAMBP, STARD10, STARD3NL, STAT1, STAT3, STING1, STIP1, STK10, STK11, STK11IP, STK24, STK25, STK39, STMN1, STOM, STRAP, STUB1, STX12, STX2, STX3, STX4, STX7, STXBP1, STXBP2, STXBP3, STXBP5, STXBP6, SUCLA2, SUCLG2, SUGT1, SULT1A1, SUOX, SUSD2, SVIP, SYK, SYNE1, SYNE2, SYPL1, SYT7, SYTL2, SYTL4, SYVN1, TAF15, TAGLN2, TALDO1, TAOK1, TAOK2, TAOK3, TARS1, TBC1D10A, TBC1D10B, TBC1D13, TBC1D17, TBC1D24, TBC1D9B, TBCA, TBCD, TBCE, TBCK, TCAF1, TCF20, TCOF1, TCP1, TCTN2, TF, TFG, TFRC, TGFBRAP1, TGM2, TGOLN2, THADA, THBS1, THOC2, THOP1, THRAP3, THY1, TIPIN, TIPRL, TJP1, TJP2, TKFC, TKT, TLN1, TLR2, TLR3, TM7SF3, TMA7, TMBIM1, TMED10, TMEM106A, TMEM106B, TMEM109, TMEM175, TMEM176B, TMEM184C, TMEM192, TMEM205, TMEM231, TMEM256, TMEM59, TMEM63A, TMEM9B, TMSB10, TMSB4X, TMT1A, TMT1B, TNC, TNFAIP2, TNIP1, TNPO1, TNS3, TOLLIP, TOM1, TOM1L1, TOM1L2, TOR1AIP1, TP53I3, TPD52, TPD52L1, TPI1, TPM3, TPM4, TPMT, TPP1, TPP2, TPPP3, TPR, TPRN, TRAPPC9, TRHDE, TRIM21, TRIM25, TRIM28, TRIM47, TRIOBP, TRIP6, TRMT2B, TRPM2, TRRAP, TSC1, TSG101, TSN, TSPAN14, TSPAN2, TSPAN3, TSPAN6, TSPAN7, TSPAN8, TSTD1, TTC38, TTC5, TTC7B, TTLL12, TTN, TTR, TTYH3, TUBA4A, TUBB, TUBB4B, TUBB6, TUFM, TWF1, TWF2, TXN, TXNDC17, TXNDC5, TXNIP, TXNL1, TXNRD1, TYK2, TYMP, TYRO3, UACA, UAP1L1, UBA1, UBA3, UBA6, UBAC1, UBE2K, UBE2L3, UBE2L6, UBE2M, UBE2N, UBE2V1, UBL3, UBL5, UBQLN2, UBR4, UBTD2, UBTF, UBXN6, UCHL1, UCHL3, UEVLD, UFC1, UFM1, UGDH, UGGT1, UGP2, UHRF1, ULK3, UMPS, UNC45A, UPF1, UQCRC2, UROD, USO1, USP14, USP15, USP24, USP32, USP48, USP5, USP8, USP9X, UTRN, VAC14, VAMP2, VAMP3, VAMP7, VAMP8, VANGL2, VAPA, VARS1, VARS2, VASN, VASP, VAT1, VAV2, VAV3, VBP1, VCL, VCP, VDAC1, VDAC2, VDAC3, VGF, VIM, VIRMA, VNN1, VPS11, VPS13C, VPS16, VPS18, VPS25, VPS26A, VPS26B, VPS26C, VPS28, VPS29, VPS33A, VPS35, VPS35L, VPS36, VPS37A, VPS37B, VPS45, VPS4A, VPS4B, VPS52, VPS9D1, VTA1, VTI1B, VTN, VWA1, VWA5A, VWF, WAPL, WARS1, WASF2, WASHC4, WASHC5, WASL, WBP2, WDFY1, WDFY3, WDR1, WDR37, WDR48, WDR77, WDR91, WIPF2, WWP2, XPNPEP1, XPO7, XRCC5, XRCC6, YARS1, YBX3, YES1, YKT6, YWHAB, YWHAE, YWHAG, YWHAH, YWHAQ, YWHAZ, ZC3H13, ZC3HAV1, ZFYVE19, ZMPSTE24, ZNF622, ZNRF2, ZYX
Column: 41416_2023_2548_MOESM2_ESM.xlsx-Supplementary_Table_4-Unnamed_3

Genes (881): A1BG, A2M, AARS1, ABCB1, ABHD14B, ACE, ACLY, ACO1, ACO2, ACP2, ACSL4, ACTB, ACTG1, ACTN4, ACTR2, ACTR3, ACY1, ADAM9, ADD1, ADGRG1, ADH5, ADPRS, AFM, AGT, AHCY, AHCYL1, AHNAK, AHSG, AIF1L, AK1, AKAP13, AKR1A1, AKR1B1, ALAD, ALB, ALCAM, ALDH1A1, ALDH1L1, ALDH3B1, ALDH7A1, ALDH9A1, ALDOA, ALPL, AMBP, ANK1, ANKFY1, ANO6, ANPEP, ANXA1, ANXA11, ANXA2, ANXA3, ANXA4, ANXA5, ANXA6, ANXA7, AP1G1, AP2M1, APCS, APEH, APOA1, APOA4, APOB, APOD, APOE, APOL2, APP, APPL1, APRT, AQP1, ARF3, ARF5, ARF6, ARHGAP1, ARHGAP18, ARHGDIA, ARHGDIB, ARHGEF37, ARL3, ARL8B, ARPC1B, ARPC2, ARPC4, ARRDC1, ASAH1, ASL, ASMTL, ASS1, ATG3, ATIC, ATP1A1, ATP1B1, ATP2B1, ATP2B4, ATP5F1A, ATP6AP1, ATP6V0A1, ATP6V0D1, ATP6V1A, ATP6V1B2, ATP6V1C1, ATP6V1E1, ATP6V1G1, ATP6V1H, ATRN, AZGP1, B2M, BAIAP2, BASP1, BCAM, BCAP31, BCAS1, BCR, BDH2, BKGD, BLVRA, BLVRB, BPNT1, BPTF, BRK1, BROX, BST1, BZW1, C3, C5, CA2, CA4, CAB39, CAB39L, CACNA2D1, CAD, CALB1, CALD1, CALM3, CAND1, CANX, CAP1, CAPG, CAPN1, CAPN2, CAPN5, CAPN7, CAPNS1, CAPS, CAPZA1, CAPZA2, CAPZB, CAT, CBR1, CC2D1A, CCS, CCT2, CCT3, CCT4, CCT5, CCT6A, CCT7, CCT8, CD14, CD2AP, CD44, CD47, CD55, CD59, CD63, CD9, CDC42, CDC50A, CEACAM1, CFB, CFH, CFL1, CHGB, CHMP1B, CHMP2B, CHMP3, CHMP4A, CHMP4B, CHMP5, CHMP6, CHP1, CIB1, CKB, CLDN10, CLIC1, CLIC4, CLIP1, CLTC, CLU, CMTM7, CNDP2, CNP, COASY, COL1A1, COL1A2, COL3A1, COL4A1, COL6A1, COL6A3, COMT, COPA, COPB1, CORO1B, CP, CPM, CPN2, CPNE1, CPNE3, CPNE5, CPPED1, CPVL, CR1, CRABP2, CRIP2, CRK, CRYAB, CRYL1, CRYM, CRYZ, CSDE1, CSE1L, CSNK2A1, CSTB, CTNNA1, CTSA, CTSB, CTSC, CTSD, CTTN, CYBRD1, CYFIP1, CYFIP2, DAG1, DBI, DBNL, DCD, DCTN1, DCXR, DDAH1, DDAH2, DDR1, DDT, DEFA3, DIAPH1, DIP2B, DNAJA1, DNAJA2, DNAJC5, DNM2, DNPEP, DNPH1, DPEP1, DPP3, DPP4, DPP7, DPYSL2, DSP, DST, DSTN, DYNC1H1, EEF1A1, EEF1G, EEF2, EFEMP1, EGLN1, EHD1, EHD3, EHD4, EIF2S1, EIF2S3, EIF3A, EIF4B, EIF4G1, EIF5A, ELOB, ELOC, EML2, ENO1, ENOSF1, ENPP6, EPRS1, EPS8, EPS8L2, ESD, ETF1, EXOC5, EXOC8, EZR, F11R, FABP3, FABP5, FARSB, FASN, FBP1, FCGBP, FERMT2, FGA, FGB, FGG, FKBP1A, FKBP4, FLNA, FLNB, FLOT1, FLOT2, FN1, FSCN1, FTH1, G6PD, GAA, GALC, GALK1, GANAB, GAPDH, GART, GBE1, GC, GCA, GCLC, GCN1, GDI1, GDI2, GET3, GFAP, GGCT, GGH, GGT1, GIPC1, GLB1, GLG1, GLIPR2, GLO1, GLOD4, GLRX, GLTP, GLUL, GM2A, GMDS, GMPPA, GNA11, GNAI1, GNAI2, GNAI3, GNAQ, GNAS, GNAZ, GNB1, GNB2, GNG12, GNG5, GOLGB1, GOT1, GOT2, GPD1, GPD1L, GPI, GPM6A, GPRC5B, GPX1, GPX4, GRB2, GRHPR, GRN, GSN, GSR, GSS, GSTM3, GSTP1, GUSB, H1-0, H1-5, H4C1, HADHA, HADHB, HAGH, HBA1, HBB, HDLBP, HEBP1, HEBP2, HGSNAT, HINT3, HLA-B, HNMT, HNRNPA2B1, HNRNPK, HNRNPM, HNRNPU, HOMER1, HP, HPX, HRG, HRNR, HSCB, HSP90AA1, HSP90AB1, HSP90B1, HSPA12A, HSPA1B, HSPA2, HSPA5, HSPA8, HSPA9, HSPB1, HSPG2, HSPH1, ICAM1, IDH1, IDH2, IGFBP7, IGLL1, IGSF8, IQGAP1, IST1, ITCH, ITGA3, ITGAV, ITGB1, ITGB3, ITIH2, ITIH4, ITM2B, JCHAIN, JUP, KIF5B, KLC1, KLC4, KNG1, KPNB1, KRT1, KRT10, KRT14, KRT18, KRT19, KRT2, KRT5, KRT8, KRT9, KTN1, LAIR1, LAMP1, LAMP2, LAMTOR1, LAMTOR2, LAMTOR4, LAP3, LASP1, LDHA, LDHB, LGALS1, LGALS3, LGALS3BP, LGALS9, LIMA1, LMAN2, LPA, LRBA, LRG1, LRP1, LRP2, LRRC57, LTA4H, LTF, LYPLA1, LYPLA2, MACF1, MAL2, MAN1A1, MAP1A, MAP2K1, MAPK1, MAPT, MARCKS, MARCKSL1, MASP2, MAT2A, MBP, MDH1, MDH2, MELTF, MFGE8, MFN2, MGAM, MIEN1, MIF, MINDY1, MME, MPI, MPO, MPST, MSN, MTHFD1, MVB12A, MVP, MXRA8, MYCBP2, MYH10, MYH14, MYH9, MYL6, MYO1B, MYO1C, MYO1D, MYO5A, MYO6, MYOF, NAGA, NAGK, NAGLU, NAMPT, NAP1L4, NAPA, NAPG, NAPRT, NARS1, NCK2, NCKAP1, NCSTN, NDRG1, NECTIN2, NEDD4L, NEFH, NEFL, NEFM, NES, NEU1, NF2, NHERF1, NHERF2, NIBAN2, NIT2, NONO, NPC2, NPEPPS, NPNT, NSF, NUDC, NUDT4, NXF1, OLA1, OLFM4, OTUB1, OXSR1, P2RX4, P4HB, PABPC1, PACSIN2, PAFAH1B1, PAFAH1B2, PAFAH1B3, PAK4, PALS1, PARK7, PARVA, PCBP1, PCBP2, PCLO, PCMT1, PCNT, PCYOX1, PDCD6, PDCD6IP, PDIA3, PDLIM5, PDXK, PDXP, PEBP1, PEF1, PEPD, PFKL, PFKM, PFN1, PFN2, PGAM1, PGD, PGK1, PGLS, PGLYRP1, PGLYRP2, PGM1, PGM2, PHPT1, PHYHD1, PI4KA, PIGR, PITPNA, PKD2, PKM, PLCD1, PLCG2, PLEC, PLG, PLPP1, PLS3, PLSCR1, PMM2, PMVK, PNP, PODXL, PPIA, PPIB, PPP1CB, PPP2R1A, PRDX1, PRDX2, PRDX5, PRDX6, PRKAG1, PRKAR1A, PRKAR2A, PRKCA, PRKCD, PRKDC, PRNP, PROM1, PRPF8, PRSS1, PRXL2B, PSAP, PSAT1, PSMA1, PSMA6, PSMA7, PSMB1, PSMB5, PSMC4, PSMC5, PSMD1, PSMD11, PSMD14, PSMD2, PSMD3, PSMD5, PSME1, PTER, PTGDS, PTGR1, PTMA, PTPN11, PTPN13, PTPN6, PTPRJ, PYGB, QDPR, QPCT, QPRT, RAB10, RAB13, RAB14, RAB1A, RAB1B, RAB21, RAB23, RAB27B, RAB2A, RAB35, RAB3D, RAB5A, RAB5B, RAB5C, RAB6A, RAB7A, RAB8A, RAB8B, RALA, RALB, RAN, RANBP2, RAP1GAP, RAP2B, RDX, RHOA, RHOC, RHOG, RNH1, RNPEP, RP2, RPL10, RPL13A, RPL18, RPL28, RPL6, RPL7, RPL7A, RPL9, RPN1, RPS11, RPS2, RPS27A, RPS3, RPS3A, RPS8, RPS9, RRAS2, RTCB, RTN1, RTN4, RUVBL2, S100A11, S100A16, S100A4, S100A6, S100A8, S100A9, S100P, SARS1, SBDS, SCAMP2, SCARB2, SCRN1, SDC4, SDCBP, SEC24C, SELENBP1, SERBP1, SERINC1, SERPINA1, SERPINA3, SERPINA5, SERPINA6, SERPINA7, SERPINB6, SERPINC1, SERPINF1, SERPINF2, SERPING1, SF3B2, SFPQ, SH3BGRL, SH3KBP1, SH3PXD2A, SHMT1, SHTN1, SIRPA, SLC12A2, SLC15A2, SLC17A5, SLC2A5, SLC35F6, SLC39A1, SLC3A2, SLC44A1, SLC44A2, SLC49A4, SLC4A1, SLK, SMC1A, SMG1, SMS, SNAP23, SNCG, SND1, SNF8, SNX18, SNX2, SNX27, SOD1, SOD3, SORD, SORL1, SPAG9, SPART, SPP1, SPTA1, SPTAN1, SPTB, SPTBN1, SRC, SRI, ST13, STAMBP, STIP1, STK24, STK39, STOM, STX7, STXBP1, STXBP2, STXBP5, STXBP6, SUSD2, SVIP, SYNE1, SYT7, TAGLN2, TALDO1, TAOK1, TAOK2, TBC1D10A, TBC1D10B, TBCA, TCP1, TF, TFG, TGOLN2, THOC2, THY1, TJP2, TKFC, TKT, TLN1, TMA7, TMBIM1, TMEM106B, TMEM109, TMEM256, TMEM63A, TMSB4X, TMT1A, TOLLIP, TOM1, TOM1L1, TOM1L2, TPI1, TPM4, TPP1, TPR, TRIM47, TSG101, TSPAN2, TSPAN3, TSPAN6, TSPAN8, TSTD1, TTLL12, TTN, TTR, TTYH3, TUBA4A, TUBB4B, TWF1, TWF2, TXN, TXNDC17, TXNL1, TXNRD1, UACA, UAP1L1, UBA1, UBA6, UBE2K, UBL3, UCHL1, UEVLD, UGP2, UQCRC2, USP14, USP5, VAMP2, VAMP8, VASN, VASP, VAT1, VCL, VCP, VDAC1, VDAC2, VIM, VPS13C, VPS25, VPS28, VPS33A, VPS35, VPS36, VPS37B, VPS4A, VPS4B, VTN, VWF, WASF2, WASL, WDR1, YES1, YKT6, YWHAB, YWHAE, YWHAG, YWHAH, YWHAQ, YWHAZ, ZC3HAV1
Column: 41416_2023_2548_MOESM2_ESM.xlsx-Supplementary_Table_5-Unnamed_3

Paper: PMC10912426 (part 2 of 2)
